Source: Rummagene, which extracts columns of genes from supplementary tables. Genes are given as human symbols even where the study used another organism, and not in the table's order.

Genes (92): A2M AAMP ABCA1 ABCB1 ACVR1C AKAP1 AKT1 ANO6 ARHGAP26 ARHGEF12 ARHGEF15 BRINP3 CABIN1 CACNA1C CCBE1 CCDC51 CCSER2 CDH4 CELSR1 CEP85L CFHR4 CHRM4 CLDN11 COL9A3 CRACDL CYFIP1 CYP19A1 DCAF12L1 DHRS4L2 DHX38 DNAH9 EDNRB EGFR ELMO1 FAM47B FEZ1 GABRB3 GNA15 GNAT1 GPD2 GPR119 HK3 HSD3B1 HTR3A INPP5K IQGAP3 ITGB2 JMJD1C KCNJ3 KRTAP13-4 LRRCC1 MGAM MUC2 MYBPC3 MYH7 NCKAP5L NID1 NRK OPRL1 OR5T3 OR8S1 PFKFB1 PLEKHA3 PLOD1 PPARGC1A PRMT8 PTPN21 RIMBP2 RTN1 SGSM2 SHROOM2 SIK3 SLC25A43 SLC33A2 SRCIN1 STAT4 STUM TANC2 TENM3 THAP9 TIAM2 TMEM178A TMEM74B TMPRSS13 TNNT3 TP53 TUT7 UTRN ZFYVE28 ZNF423 ZNF648 ZNF99
Column: 41467_2017_2584_MOESM4_ESM.xlsx-A001-Gene_refGene
Caption: in every case regardless of the mutation type (L858R, exon 19 deletion or exon **2**)  Supplementary Data 2

Genes (57): AGO2 ALKBH1 ANKRD6 APLP1 ARID3A BORCS6 CACNA1E CCNB3 CDRT15L2 CIBAR2 CPNE7 DCAF8L1 DCDC2 DCHS1 DEFB118 DISP3 DSG2 EGFR EXOC8 F8 FARS2 FGD6 FKBP9 GPR3 HCFC1 IFNA13 KERA LILRB1 LMO1 MED12 MGAM MGAT5 MS4A1 NELFE OR13C3 OR7D4 PAGE5 PAM PHC1 PITX2 PNPLA6 RUBCNL RYR1 SGSM1 SHROOM2 SLC4A8 SLC5A4 SLC6A11 SLIT1 STAG3 TLE4 TNIK USH2A WDR59 XDH ZNF445 ZSWIM5
Column: 41467_2017_2584_MOESM4_ESM.xlsx-A006-Gene_refGene
Caption: in every case regardless of the mutation type (L858R, exon 19 deletion or exon **2**)  Supplementary Data 2

Genes (140): AKAP13 AKAP4 AKAP9 AMER1 ASXL1 ATIC BAZ2B C2orf66 CARMIL3 CBY2 CCDC152 CDON CLDND1 CLINT1 CLIP1 CLK1 COBL CRACD CRISP1 CRYBG2 CTC1 CUL2 CYP2C19 DCK DCLRE1B DCTN1 DDX42 DLG2 EGFR ENAH EPHA8 ERCC8 ERN1 FAM135B FBXO31 FIGN FNIP1 FREM2 FRYL GP1BA GPR179 GRM3 H1-3 HDAC9 HOXC9 IGSF10 ITPR3 IVL KCNH2 KIF26B KLHL14 KRTAP13-1 KRTAP5-5 L3MBTL1 LAMB4 LEF1 LILRB5 LPA LRP2 LRRC4 MAP3K19 MPP2 MYH10 MYH15 MYH2 MYO1B MYO3A NCF4 NCKAP5 NHS NLRP5 NYNRIN OBI1 OR4Q3 OR51F2 PCARE PCDHB7 PDE1A PDE3A PHACTR3 PHTF2 PLA2G4E POLD2 POM121C PPP6C PROM2 PRSS37 PTEN PTPRF PXDNL RBM10 RBM23 RBMXL3 RELN RGS3 RIMBP2 RPE65 SCAF8 SCRIB SLC13A1 SLC19A1 SLC22A3 SLC22A7 SLC26A7 SLC28A2 SLC38A10 SMCHD1 SNX11 SP100 SPEM2 SST ST6GALNAC1 STARD9 STXBP3 STXBP5L SVEP1 SVIL TBC1D9 TCEAL2 TMCO5A TNFAIP2 TOGARAM2 TP53 UGGT1 UGT2B4 UMODL1 USP42 VWA3B VWA8 WASHC5 WDFY4 WDR19 ZBTB33 ZC3H13 ZFC3H1 ZNF280B ZNF287 ZNF365 ZNF485 ZNF814
Column: 41467_2017_2584_MOESM4_ESM.xlsx-A014-Gene_refGene; 41467_2017_2584_MOESM10_ESM.xlsx-Sheet2-Gene_refGene
Caption: in every case regardless of the mutation type (L858R, exon 19 deletion or exon **2**)  Supplementary Data 2

Genes (109): ABCA4 ACO1 ADGRL1 ARID1B BAZ1B BSDC1 C9orf72 CAPN1 CARMIL2 CCDC59 CCDC88C CD163 CNNM2 CNR2 CPT1A CRAMP1 CSMD2 DYNC1H1 EEF2 EFTUD2 EGFR EWSR1 EXT1 FBXL7 FCRL6 FER1L6 FLNC FTSJ3 GABRG2 GET4 GLOD4 GP1BA GPR141 GPR173 GRIN2A GRM1 GUCA1A H2BW1 HDAC4 HDAC6 HECTD1 HEPACAM2 HNRNPUL2 HSPA1L HTR1E IGDCC3 IL20RA ITGA8 JAG1 KATNIP KDM4E KIF5C KRTAP4-7 LIPM LMF1 LRP1B MACROH2A1 MAN1C1 MAPRE1 MEI1 MUC17 MYBPC3 NAPEPLD NPBWR1 OR10H2 OR4D2 OR5M1 OR8J3 OTOG PAX2 PIK3C2B PIN4 POGZ POM121L2 PPM1M PRR32 PTPN14 QSER1 RABGAP1 RTL9 RYR2 SATB2 SELP SERPINA6 SIGLEC1 SIN3B SIPA1L3 SLC1A5 SRCAP SSH2 SSX3 STIM1 TANC1 TENM1 TNIP2 TP53 TSHR TSPAN6 UGT1A4 USH2A WNK3 XRCC1 YLPM1 ZFP2 ZNF132 ZNF208 ZNF418 ZP3 ZPBP
Column: 41467_2017_2584_MOESM4_ESM.xlsx-A017-Gene_refGene
Caption: in every case regardless of the mutation type (L858R, exon 19 deletion or exon **2**)  Supplementary Data 2

Genes (83): ABCF1 ADAMTS17 ADCY8 AFAP1L1 AP3D1 ARHGEF19 BRPF1 CACNA1D CAPN12 CARD18 CBLL2 CBX4 CIROZ COA3 CYSLTR1 DNAH10 DOP1B ECT2 EGFR EML5 FAABTP FAM124A FGF19 FN1 GUCA1B HKDC1 HNRNPUL1 KCNK10 KCNS1 KRT6C KRTAP4-9 LRP2 LRTM3 LYPLA1 MC4R MED12 MEI4 MMP16 MYH1 MYH13 NCOA1 NKX2-8 NLRP8 NRP2 OLFML2B OR10C1 OR13F1 OR4F6 OR6K2 OR8K5 PACRG PAQR8 PAX8 PCDH11X PCGF2 PROKR2 PWWP3B RHOT1 RPIA SAMD4B SAMSN1 SEMA4C SH3KBP1 SLC22A23 SPTBN5 STARD8 SVIL SYNPO TEX2 TEX9 TGFBRAP1 TLN2 TLR4 TP53 TSHZ1 TSKU TUBA3E TUBB4B TUBGCP3 USP32 ZC3HAV1 ZNF608 ZNF687
Column: 41467_2017_2584_MOESM4_ESM.xlsx-A021-Gene_refGene
Caption: in every case regardless of the mutation type (L858R, exon 19 deletion or exon **2**)  Supplementary Data 2

Genes (59): ABCC8 ACACB ANKRD36 ANKRD62 ATP8B2 BNIP5 CAV3 CEP295 CHTF8 COL20A1 CPNE1 DMRTC2 EGFR ERC2 FAM47B FBN3 FBXL7 FDFT1 FOCAD FUCA2 GDF3 GIT1 GRIPAP1 IL10 IMPG1 ITGA2 KCNH7 KHK KREMEN1 KRTAP4-3 LMX1A LRBA MBL2 MCCC2 MXRA5 MYCBP2 MYH8 NID1 NLRC5 NME8 OR2AK2 PCNT PLEKHG2 PLK1 PTPN11 PTPRS RBMXL3 SCAI SLC22A10 SPATA3 SPRY1 THBS3 TMEM132B TRAP1 UCK2 UVSSA VWA8 ZNF469 ZSWIM2
Column: 41467_2017_2584_MOESM4_ESM.xlsx-A022-Gene_refGene
Caption: in every case regardless of the mutation type (L858R, exon 19 deletion or exon **2**)  Supplementary Data 2

Genes (32): ADAMTS16 ADAMTS9 ADGRV1 CA8 CD9 CLCN6 CLEC16A CMPK1 DBR1 DIP2A DSPP ECEL1 EGFR ENC1 FAM234B HAO1 HSPD1 LGSN MYH6 MYO10 MYSM1 NLRP5 PDZD4 POLI PPP4C RABGAP1 SLA UBASH3B UVRAG ZNF611 ZNF804B ZP3
Column: 41467_2017_2584_MOESM4_ESM.xlsx-A027-Gene_refGene
Caption: in every case regardless of the mutation type (L858R, exon 19 deletion or exon **2**)  Supplementary Data 2

Genes (45): ABCC11 ADAM29 ANKDD1A ATF7IP C3 CDH23 CLCN2 CLK1 CR1 DCAF12L2 DPYS EGFR ESRP2 FBXW7 FTSJ3 GNMT GRIN3A HOMER2 HSPA6 MACF1 MAEL MCEMP1 MS4A4A MYO1A NDUFS2 NFAT5 OCSTAMP OR12D2 PRODH2 PSG9 PTPN23 PTPRZ1 SCAND3 SDK2 SLC52A2 SQSTM1 SYP TCF7 TCHH TP53 TTC16 TTC7B VAV2 ZDHHC4 ZNF530
Column: 41467_2017_2584_MOESM4_ESM.xlsx-A028-Gene_refGene
Caption: in every case regardless of the mutation type (L858R, exon 19 deletion or exon **2**)  Supplementary Data 2

Genes (140): AASDH ABCB11 ADAMTS9 ADGRE2 ADGRG4 ALPK2 ANKEF1 ARL5B ARMH3 ARNT2 CACNA1A CARS2 CATSPERE CCDC171 CCNB3 CD3G CDCA7L CDH4 CHN1 CLASP1 COBL COMMD10 CPLANE1 CSGALNACT1 DHX57 DNAH11 DNAH6 DNAH8 DSPP DYNC1LI2 ECM1 EGFLAM EGFR EIF2A EML5 ENOX2 ERMAP FADS6 FLG GCC2 HAS2 HDAC9 HMCN1 HRH3 HSD3B1 HYAL4 ICE1 IGF2R IGSF10 IL10RA ILDR2 ILF2 ILK IREB2 ITPKB JAG1 KCNA10 KCNS3 KCNT2 KCTD3 KIF2C KLHL9 LONP1 LRRC69 LRRK2 MAGEB1 MAGEC1 MERTK METAP2 METTL4 MORC3 MUC16 MXRA5 MYOM1 NCLN NDUFB9 NEB NLRP5 NR1I3 NRDE2 NUP85 OR2L3 OR2T34 OR5H2 OR9A4 PAH PCDH9 PCDHA5 PDK4 PGBD1 PIK3C2B PLOD1 PLXNA4 PRG4 PRMT2 PRR14 RAB13 RAD50 RALGPS2 RNF40 RNLS RYR2 SAMSN1 SBNO1 SHC3 SLC39A12 SLC3A2 SLC6A7 SOCS7 SORL1 SOS1 SPATA31D1 SPTBN5 STX18 SUPT6H SV2A TAOK1 THAP3 THBS2 TMIE TNC TP53 TPR TRAP1 TRPA1 TTN U2AF1 URGCP UTP20 UXS1 VLDLR VPS13B WDR17 WDR87 ZNF37A ZNF559 ZNF729 ZNF800 ZPBP ZSWIM8
Column: 41467_2017_2584_MOESM4_ESM.xlsx-A062-Gene_refGene
Caption: in every case regardless of the mutation type (L858R, exon 19 deletion or exon **2**)  Supplementary Data 2

Genes (151): ABAT ABCD1 ACP2 ADAMTS12 ADAMTS17 ADGRE3 AFG2B AGBL3 ALDH18A1 ANKRD52 APOA1 ARHGEF26 ARHGEF33 ARV1 ATP10B ATRX BLTP1 CACNA1C CACNA2D1 CASQ2 CCT8L2 CDHR1 CHD7 CHPF2 CHSY3 CMYA5 CNKSR2 COL4A6 CRAMP1 CSMD3 CTAG2 CTNNB1 CTSG CXCR3 CYLC1 CYP4F22 DALRD3 DCX DDX54 DHFR2 DHRS9 DMBT1 DMD DNAH5 DOCK11 DOCK6 DRAXIN DRC11 DTHD1 EGFR EXOC3L1 EYA1 FAM186A FBXL13 FLG FLNA FZD1 GARIN3 GKN2 HBD HCN1 HUNK IGDCC4 ITGA10 KCND1 KIAA1217 KLHL1 KLHL6 LAMA2 LMBRD2 LRRC7 LRRC71 LRRCC1 MAGEC2 MCCC1 MLIP MTERF3 MYLK4 MYOG NAV2 NEMP2 NFASC NLRC5 NLRP3 NOS1 NPM2 OR10H4 OR13C8 OR4C46 OR4K2 OR5D14 OVCH1 PAK3 PCNX2 PHF19 PIEZO2 PKLR PLCB4 PLK1 PLPPR5 PLXNA4 POTEE PPP1R9A PRKCA PROSER3 PRR32 PTCHD4 RARG RBM34 RBMX RPL10L RYR3 SELP SEMA5A SETBP1 SETD2 SIAE SLC34A2 SLC5A4 SLCO1C1 SRGAP3 STAG1 STXBP4 TAF2 TAS1R2 TBC1D8B TBX18 TEP1 TERF2IP TIAM2 TIMMDC1 TLE3 TMTC1 TNN TP53 TRERF1 TTN UBA1 UGT2B7 USP34 USP7 WDFY1 WDR35 YLPM1 ZDHHC11 ZFYVE9 ZNF141 ZNF25 ZNF479 ZNF536 ZP4
Column: 41467_2017_2584_MOESM4_ESM.xlsx-A065-Gene_refGene
Caption: in every case regardless of the mutation type (L858R, exon 19 deletion or exon **2**)  Supplementary Data 2

Genes (104): ABLIM1 ACSM2B ADGRF5 ADIPOR2 ANKRD18B ANO3 ARHGAP21 ASXL3 ATMIN ATP10B BBS1 BBS2 BCOR BTBD7 CAPZA2 CARD18 CD69 CENPE CLK4 CNTNAP5 COL14A1 COL4A5 CSPP1 CUBN CUL5 CYP4F3 DCDC1 DDO DIDO1 DNAH8 DNM3 DPYSL4 DSPP E2F5 EGFR ESCO2 EVI5 FAM91A1 FHL5 HBP1 HEPH HMCN1 INTS2 ITPR2 KLHL24 KLHL9 LAMB1 LRRC72 LUC7L MAP3K12 MAP7D2 MIOS MPDZ MRAS MUC16 N4BP2 NIN NOS1 NRK OR2B2 OR4D5 PCDHA5 PDE10A PDE4D PHKA1 PIWIL2 PLSCR4 PNPT1 POGZ PRUNE2 PYHIN1 RABEPK RTL9 RYR2 S100G SACK1B SAP130 SATB2 SAXO6 SEMA3D SHANK1 SLAIN1 SLC10A2 SLFN12L SLITRK4 SOAT1 SPIN4 SPTA1 STK31 TAF1D TAF7L TJP1 TMEM192 TMEM70 TRIM5 TTN UNC80 WDR87 YARS1 YES1 ZNF521 ZNF695 ZNF99 ZSWIM2
Column: 41467_2017_2584_MOESM4_ESM.xlsx-A071-Gene_refGene
Caption: in every case regardless of the mutation type (L858R, exon 19 deletion or exon **2**)  Supplementary Data 2

Genes (188): ABCE1 ACD ADAM17 ADCK1 ADCY10 ADCY8 ADGRG4 AGXT2 AHNAK ALG13 ALPK1 AMN1 AP3B1 ASMTL ATP6V0A4 BAG6 BLTP1 BOLA3 C16orf78 CCR6 CD22 CD6 CD69 CDH6 CEP162 CEP295 CERK CFAP47 CLASP1 CMYA5 CNGA3 CNTNAP2 COPA CPNE4 CPS1 CRYBG2 CSGALNACT1 CSHL1 CTNNA2 CYLC2 CYP2A13 CYP2D6 DCHS1 DCTN4 DISP1 DNAH10 DNAH11 DNAH3 DUOX2 EDF1 EEF2 EGFR EIF3D EIF4G1 EML2 EPHA7 FAT4 FBLN5 FGFR1 FMO5 FNDC7 FURIN G6PC1 GNMT GRAMD1C GTF3A HBG1 HDAC4 HEATR3 HECTD1 HEG1 HERC2 HERC3 HIF3A ICE1 IGSF1 INPP5F IPO4 KBTBD12 KCNG1 KCNU1 KCTD8 KRTAP19-5 LAMB3 LARS1 LDLR LRIG2 LSS MEIOB METTL18 MRI1 MUSK MYO15A MYOM3 MYPN NAALADL2 NCOR1 NELFB NRXN1 NTRK2 NUCLEOLIN OR10H3 OR1A1 OR2M2 OR2W3 OR4D10 OR4F15 OR5F1 OTOGL PAK1IP1 PALM2AKAP2 PAPLN PCDHA6 PCGF6 PDGFRL PLAT PLLP PNP PPARGC1A PPEF1 PPFIBP1 PTPN5 PTPRK PYGL QSER1 RAB6D RARA RBMX RIMS2 RTL3 RYR2 SACK1B SCIN SCP2D1 SEC23A SEC31B SENP6 SFXN4 SIN3A SKP1 SLC17A8 SLC27A3 SLF1 SLFN14 SLITRK2 SLITRK5 SMAD4 SNRK SNX29 SPATA46 SPRR3 SPTA1 STK17B STX16 STX5 STXBP5 SUSD6 TEX55 THBS2 TLE2 TLE4 TLR4 TMEM101 TMTC3 TOP2A TTC27 TTLL7 TTN TYMP UBN1 UHMK1 UNC5C USH1C USH2A USP34 VCAN VPS13B WBP11 WDR11 WDR20 WDR76 ZBED11 ZFX ZIC5 ZNF286A ZNF326 ZNF408 ZSCAN21
Column: 41467_2017_2584_MOESM4_ESM.xlsx-A102-Gene_refGene
Caption: in every case regardless of the mutation type (L858R, exon 19 deletion or exon **2**)  Supplementary Data 2

Genes (114): ABCA13 ACTN2 AFF2 AKAP13 ALDH8A1 ANKRD40 ANKRD42 APOB ASPM AVIL AXDND1 BLTP3A BMP2 BRWD3 C2orf78 C3orf70 CALN1 CAMTA1 CCN6 CFTR CHRD COL4A3 COL5A2 COL6A6 CPED1 CSMD1 CSMD2 CYFIP2 CYP26A1 CYTH1 DBF4 DDX3X DMRT2 DOCK10 DOCK4 DPYD DSP DUSP16 EDA2R EEA1 EGFR EHMT2 EPB41L1 EYA1 EYA3 FAAH2 FAT4 FGF5 FREM3 GLP1R GNA13 GNAI1 GRIA4 H1-6 H2AP HCFC1 HCK HERC1 HPD HPSE2 HTR2B IKBKB IL9R KCNB2 KCNS2 KMT2B KRTAP13-1 LTBP1 MAGEA3 MBOAT4 METTL3 MMP1 NRXN1 OR7E24 OR7G1 OR8G5 OTUD6A PANK2 PCDH18 PCDHB14 PLD1 PLEKHA8 PLS3 PON1 PSME3 PTPRD RASAL2 RIPK2 RNF128 RTN1 SENP6 SLC9A8 SLCO1C1 SLCO5A1 SLITRK2 SMARCE1 SMG1 SMG6 SPTA1 STAB2 SYNE1 TASOR2 TAT TATDN3 THOC2 TIAM1 TP53 TTC28 USP24 VPS13A ZBTB18 ZDHHC15 ZNF7 ZNF765
Column: 41467_2017_2584_MOESM4_ESM.xlsx-A103-Gene_refGene
Caption: in every case regardless of the mutation type (L858R, exon 19 deletion or exon **2**)  Supplementary Data 2

Genes (51): ANKRD11 ANKS6 AP2M1 ARRDC3 ATM ATP12A ATRX BLTP1 CACNA1C CNOT1 CTNNB1 DCAF17 DDX60 DEPDC5 EGFR EXOSC3 FAT2 GAS2 GPR151 GRAMD1B HEATR5A IL17F IL3RA KIF4A LRP1B MARCHF1 NFASC NLRP4 PDILT PDPR PLSCR4 PPP1R9A RAE1 RBM26 SMURF2 SPATA7 SRGAP1 STAT5A SYT11 TDRD7 TENM1 TRMT10A TRMT11 TSHZ2 USP24 USPL1 VSTM2A VSX1 ZKSCAN1 ZNF419 ZNF678
Column: 41467_2017_2584_MOESM4_ESM.xlsx-A112-Gene_refGene
Caption: in every case regardless of the mutation type (L858R, exon 19 deletion or exon **2**)  Supplementary Data 2

Genes (51): ABCA13 ABCC1 ADGRV1 ADPRH ALMS1 B4GALNT3 C1orf174 CEP120 CEP128 COL6A3 DCC DMD EGFR EPC1 FBLN7 GBP4 HBS1L HEATR4 IGSF11 ITGA1 LPA MADD MMP20 MORC3 NHLRC1 NUP160 NXT2 PHF20 PHKA1 PLCL1 POU1F1 PPFIA4 RANBP10 RFPL3 SERPINE2 SGSM1 SLC13A1 SLC15A5 SLC8A1 SLCO1C1 SMC1A SPIN4 TBC1D8B TLR6 TRPM8 USP30 YES1 ZNF267 ZNF674 ZNF791 ZRANB3
Column: 41467_2017_2584_MOESM4_ESM.xlsx-A114-Gene_refGene
Caption: in every case regardless of the mutation type (L858R, exon 19 deletion or exon **2**)  Supplementary Data 2

Genes (56): ADAM19 AKAP6 AKR1B15 ARHGAP15 ARL14EPL ATP1A1 B4GALT7 BCORL1 BPTF C9 CFH COPS8 DEPDC5 DIPK2B DNAH11 DPYD DYNC1H1 EGFR ENTPD6 FIS1 GLA HEPACAM2 IL12RB2 INO80E IP6K2 LRRC70 NAALAD2 NCOR1 NLRP1 ODAD2 OR8A1 OTUD7B PI4KA PKD1L1 PLEKHA5 POM121L2 PUS3 QPCTL RPL5 RTF1 SCML1 SCNN1B SLC28A1 SLC44A4 SMARCA4 SUPT7L TAF8 TOGARAM1 TP53 TTN UBR1 UBXN7 USP47 WAS WDR7 ZHX1
Column: 41467_2017_2584_MOESM4_ESM.xlsx-A121-Gene_refGene
Caption: in every case regardless of the mutation type (L858R, exon 19 deletion or exon **2**)  Supplementary Data 2

Genes (1307): A2M AAMP AASDH ABAT ABCA1 ABCA13 ABCA4 ABCB1 ABCB11 ABCC1 ABCC11 ABCC8 ABCD1 ABCE1 ABCF1 ABLIM1 ACACB ACD ACO1 ACP2 ACSM2B ACTN2 ACVR1C ADAM17 ADAM19 ADAM29 ADAMTS12 ADAMTS16 ADAMTS17 ADAMTS9 ADCK1 ADCY10 ADCY8 ADGRE2 ADGRE3 ADGRF5 ADGRG4 ADGRL1 ADGRV1 ADIPOR2 ADPRH AFAP1L1 AFF2 AFG2B AGBL3 AGO2 AGXT2 AHNAK AKAP1 AKAP13 AKAP4 AKAP6 AKAP9 AKR1B15 AKT1 ALDH18A1 ALDH8A1 ALG13 ALKBH1 ALMS1 ALPK1 ALPK2 AMER1 AMN1 ANKDD1A ANKEF1 ANKRD11 ANKRD18B ANKRD36 ANKRD40 ANKRD42 ANKRD52 ANKRD6 ANKRD62 ANKS6 ANO3 ANO6 AP2M1 AP3B1 AP3D1 APLP1 APOA1 APOB ARHGAP15 ARHGAP21 ARHGAP26 ARHGEF12 ARHGEF15 ARHGEF19 ARHGEF26 ARHGEF33 ARID1B ARID3A ARL14EPL ARL5B ARMH3 ARNT2 ARRDC3 ARV1 ASMTL ASPM ASXL1 ASXL3 ATF7IP ATIC ATM ATMIN ATP10B ATP12A ATP1A1 ATP6V0A4 ATP8B2 ATRX AVIL AXDND1 B4GALNT3 B4GALT7 BAG6 BAZ1B BAZ2B BBS1 BBS2 BCOR BCORL1 BLTP1 BLTP3A BMP2 BNIP5 BOLA3 BORCS6 BPTF BRINP3 BRPF1 BRWD3 BSDC1 BTBD7 C16orf78 C1orf174 C2orf66 C2orf78 C3 C3orf70 C9 C9orf72 CA8 CABIN1 CACNA1A CACNA1C CACNA1D CACNA1E CACNA2D1 CALN1 CAMTA1 CAPN1 CAPN12 CAPZA2 CARD18 CARMIL2 CARMIL3 CARS2 CASQ2 CATSPERE CAV3 CBLL2 CBX4 CBY2 CCBE1 CCDC152 CCDC171 CCDC51 CCDC59 CCDC88C CCN6 CCNB3 CCR6 CCSER2 CCT8L2 CD163 CD22 CD3G CD6 CD69 CD9 CDCA7L CDH23 CDH4 CDH6 CDHR1 CDON CDRT15L2 CELSR1 CENPE CEP120 CEP128 CEP162 CEP295 CEP85L CERK CFAP47 CFH CFHR4 CFTR CHD7 CHN1 CHPF2 CHRD CHRM4 CHSY3 CHTF8 CIBAR2 CIROZ CLASP1 CLCN2 CLCN6 CLDN11 CLDND1 CLEC16A CLINT1 CLIP1 CLK1 CLK4 CMPK1 CMYA5 CNGA3 CNKSR2 CNNM2 CNOT1 CNR2 CNTNAP2 CNTNAP5 COA3 COBL COL14A1 COL20A1 COL4A3 COL4A5 COL4A6 COL5A2 COL6A3 COL6A6 COL9A3 COMMD10 COPA COPS8 CPED1 CPLANE1 CPNE1 CPNE4 CPNE7 CPS1 CPT1A CR1 CRACD CRACDL CRAMP1 CRISP1 CRYBG2 CSGALNACT1 CSHL1 CSMD1 CSMD2 CSMD3 CSPP1 CTAG2 CTC1 CTNNA2 CTNNB1 CTSG CUBN CUL2 CUL5 CXCR3 CYFIP1 CYFIP2 CYLC1 CYLC2 CYP19A1 CYP26A1 CYP2A13 CYP2C19 CYP2D6 CYP4F22 CYP4F3 CYSLTR1 CYTH1 DALRD3 DBF4 DBR1 DCAF12L1 DCAF12L2 DCAF17 DCAF8L1 DCC DCDC1 DCDC2 DCHS1 DCK DCLRE1B DCTN1 DCTN4 DCX DDO DDX3X DDX42 DDX54 DDX60 DEFB118 DEPDC5 DHFR2 DHRS4L2 DHRS9 DHX38 DHX57 DIDO1 DIP2A DIPK2B DISP1 DISP3 DLG2 DMBT1 DMD DMRT2 DMRTC2 DNAH10 DNAH11 DNAH3 DNAH5 DNAH6 DNAH8 DNAH9 DNM3 DOCK10 DOCK11 DOCK4 DOCK6 DOP1B DPYD DPYS DPYSL4 DRAXIN DRC11 DSG2 DSP DSPP DTHD1 DUOX2 DUSP16 DYNC1H1 DYNC1LI2 E2F5 ECEL1 ECM1 ECT2 EDA2R EDF1 EDNRB EEA1 EEF2 EFTUD2 EGFLAM EGFR EHMT2 EIF2A EIF3D EIF4G1 ELMO1 EML2 EML5 ENAH ENC1 ENOX2 ENTPD6 EPB41L1 EPC1 EPHA7 EPHA8 ERC2 ERCC8 ERMAP ERN1 ESCO2 ESRP2 EVI5 EWSR1 EXOC3L1 EXOC8 EXOSC3 EXT1 EYA1 EYA3 F8 FAABTP FAAH2 FADS6 FAM124A FAM135B FAM186A FAM234B FAM47B FAM91A1 FARS2 FAT2 FAT4 FBLN5 FBLN7 FBN3 FBXL13 FBXL7 FBXO31 FBXW7 FCRL6 FDFT1 FER1L6 FEZ1 FGD6 FGF19 FGF5 FGFR1 FHL5 FIGN FIS1 FKBP9 FLG FLNA FLNC FMO5 FN1 FNDC7 FNIP1 FOCAD FREM2 FREM3 FRYL FTSJ3 FUCA2 FURIN FZD1 G6PC1 GABRB3 GABRG2 GARIN3 GAS2 GBP4 GCC2 GDF3 GET4 GIT1 GKN2 GLA GLOD4 GLP1R GNA13 GNA15 GNAI1 GNAT1 GNMT GP1BA GPD2 GPR119 GPR141 GPR151 GPR173 GPR179 GPR3 GRAMD1B GRAMD1C GRIA4 GRIN2A GRIN3A GRIPAP1 GRM1 GRM3 GTF3A GUCA1A GUCA1B H1-3 H1-6 H2AP H2BW1 HAO1 HAS2 HBD HBG1 HBP1 HBS1L HCFC1 HCK HCN1 HDAC4 HDAC6 HDAC9 HEATR3 HEATR4 HEATR5A HECTD1 HEG1 HEPACAM2 HEPH HERC1 HERC2 HERC3 HIF3A HK3 HKDC1 HMCN1 HNRNPUL1 HNRNPUL2 HOMER2 HOXC9 HPD HPSE2 HRH3 HSD3B1 HSPA1L HSPA6 HSPD1 HTR1E HTR2B HTR3A HUNK HYAL4 ICE1 IFNA13 IGDCC3 IGDCC4 IGF2R IGSF1 IGSF10 IGSF11 IKBKB IL10 IL10RA IL12RB2 IL17F IL20RA IL3RA IL9R ILDR2 ILF2 ILK IMPG1 INO80E INPP5F INPP5K INTS2 IP6K2 IPO4 IQGAP3 IREB2 ITGA1 ITGA10 ITGA2 ITGA8 ITGB2 ITPKB ITPR2 ITPR3 IVL JAG1 JMJD1C KATNIP KBTBD12 KCNA10 KCNB2 KCND1 KCNG1 KCNH2 KCNH7 KCNJ3 KCNK10 KCNS1 KCNS2 KCNS3 KCNT2 KCNU1 KCTD3 KCTD8 KDM4E KERA KHK KIAA1217 KIF26B KIF2C KIF4A KIF5C KLHL1 KLHL14 KLHL24 KLHL6 KLHL9 KMT2B KREMEN1 KRT6C KRTAP13-1 KRTAP13-4 KRTAP19-5 KRTAP4-3 KRTAP4-7 KRTAP4-9 KRTAP5-5 L3MBTL1 LAMA2 LAMB1 LAMB3 LAMB4 LARS1 LDLR LEF1 LGSN LILRB1 LILRB5 LIPM LMBRD2 LMF1 LMO1 LMX1A LONP1 LPA LRBA LRIG2 LRP1B LRP2 LRRC4 LRRC69 LRRC7 LRRC70 LRRC71 LRRC72 LRRCC1 LRRK2 LRTM3 LSS LTBP1 LUC7L LYPLA1 MACF1 MACROH2A1 MADD MAEL MAGEA3 MAGEB1 MAGEC1 MAGEC2 MAN1C1 MAP3K12 MAP3K19 MAP7D2 MAPRE1 MARCHF1 MBL2 MBOAT4 MC4R MCCC1 MCCC2 MCEMP1 MED12 MEI1 MEI4 MEIOB MERTK METAP2 METTL18 METTL3 METTL4 MGAM MGAT5 MIOS MLIP MMP1 MMP16 MMP20 MORC3 MPDZ MPP2 MRAS MRI1 MS4A1 MS4A4A MTERF3 MUC16 MUC17 MUC2 MUSK MXRA5 MYBPC3 MYCBP2 MYH1 MYH10 MYH13 MYH15 MYH2 MYH6 MYH7 MYH8 MYLK4 MYO10 MYO15A MYO1A MYO1B MYO3A MYOG MYOM1 MYOM3 MYPN MYSM1 N4BP2 NAALAD2 NAALADL2 NAPEPLD NAV2 NCF4 NCKAP5 NCKAP5L NCLN NCOA1 NCOR1 NDUFB9 NDUFS2 NEB NELFB NELFE NEMP2 NFASC NFAT5 NHLRC1 NHS NID1 NIN NKX2-8 NLRC5 NLRP1 NLRP3 NLRP4 NLRP5 NLRP8 NME8 NOS1 NPBWR1 NPM2 NR1I3 NRDE2 NRK NRP2 NRXN1 NTRK2 NUCLEOLIN NUP160 NUP85 NXT2 NYNRIN OBI1 OCSTAMP ODAD2 OLFML2B OPRL1 OR10C1 OR10H2 OR10H3 OR10H4 OR12D2 OR13C3 OR13C8 OR13F1 OR1A1 OR2AK2 OR2B2 OR2L3 OR2M2 OR2T34 OR2W3 OR4C46 OR4D10 OR4D2 OR4D5 OR4F15 OR4F6 OR4K2 OR4Q3 OR51F2 OR5D14 OR5F1 OR5H2 OR5M1 OR5T3 OR6K2 OR7D4 OR7E24 OR7G1 OR8A1 OR8G5 OR8J3 OR8K5 OR8S1 OR9A4 OTOG OTOGL OTUD6A OTUD7B OVCH1 PACRG PAGE5 PAH PAK1IP1 PAK3 PALM2AKAP2 PAM PANK2 PAPLN PAQR8 PAX2 PAX8 PCARE PCDH11X PCDH18 PCDH9 PCDHA5 PCDHA6 PCDHB14 PCDHB7 PCGF2 PCGF6 PCNT PCNX2 PDE10A PDE1A PDE3A PDE4D PDGFRL PDILT PDK4 PDPR PDZD4 PFKFB1 PGBD1 PHACTR3 PHC1 PHF19 PHF20 PHKA1 PHTF2 PI4KA PIEZO2 PIK3C2B PIN4 PITX2 PIWIL2 PKD1L1 PKLR PLA2G4E PLAT PLCB4 PLCL1 PLD1 PLEKHA3 PLEKHA5 PLEKHA8 PLEKHG2 PLK1 PLLP PLOD1 PLPPR5 PLS3 PLSCR4 PLXNA4 PNP PNPLA6 PNPT1 POGZ POLD2 POLI POM121C POM121L2 PON1 POTEE POU1F1 PPARGC1A PPEF1 PPFIA4 PPFIBP1 PPM1M PPP1R9A PPP4C PPP6C PRG4 PRKCA PRMT2 PRMT8 PRODH2 PROKR2 PROM2 PROSER3 PRR14 PRR32 PRSS37 PRUNE2 PSG9 PSME3 PTCHD4 PTEN PTPN11 PTPN14 PTPN21 PTPN23 PTPN5 PTPRD PTPRF PTPRK PTPRS PTPRZ1 PUS3 PWWP3B PXDNL PYGL PYHIN1 QPCTL QSER1 RAB13 RAB6D RABEPK RABGAP1 RAD50 RAE1 RALGPS2 RANBP10 RARA RARG RASAL2 RBM10 RBM23 RBM26 RBM34 RBMX RBMXL3 RELN RFPL3 RGS3 RHOT1 RIMBP2 RIMS2 RIPK2 RNF128 RNF40 RNLS RPE65 RPIA RPL10L RPL5 RTF1 RTL3 RTL9 RTN1 RUBCNL RYR1 RYR2 RYR3 S100G SACK1B SAMD4B SAMSN1 SAP130 SATB2 SAXO6 SBNO1 SCAF8 SCAI SCAND3 SCIN SCML1 SCNN1B SCP2D1 SCRIB SDK2 SEC23A SEC31B SELP SEMA3D SEMA4C SEMA5A SENP6 SERPINA6 SERPINE2 SETBP1 SETD2 SFXN4 SGSM1 SGSM2 SH3KBP1 SHANK1 SHC3 SHROOM2 SIAE SIGLEC1 SIK3 SIN3A SIN3B SIPA1L3 SKP1 SLA SLAIN1 SLC10A2 SLC13A1 SLC15A5 SLC17A8 SLC19A1 SLC1A5 SLC22A10 SLC22A23 SLC22A3 SLC22A7 SLC25A43 SLC26A7 SLC27A3 SLC28A1 SLC28A2 SLC33A2 SLC34A2 SLC38A10 SLC39A12 SLC3A2 SLC44A4 SLC4A8 SLC52A2 SLC5A4 SLC6A11 SLC6A7 SLC8A1 SLC9A8 SLCO1C1 SLCO5A1 SLF1 SLFN12L SLFN14 SLIT1 SLITRK2 SLITRK4 SLITRK5 SMAD4 SMARCA4 SMARCE1 SMC1A SMCHD1 SMG1 SMG6 SMURF2 SNRK SNX11 SNX29 SOAT1 SOCS7 SORL1 SOS1 SP100 SPATA3 SPATA31D1 SPATA46 SPATA7 SPEM2 SPIN4 SPRR3 SPRY1 SPTA1 SPTBN5 SQSTM1 SRCAP SRCIN1 SRGAP1 SRGAP3 SSH2 SST SSX3 ST6GALNAC1 STAB2 STAG1 STAG3 STARD8 STARD9 STAT4 STAT5A STIM1 STK17B STK31 STUM STX16 STX18 STX5 STXBP3 STXBP4 STXBP5 STXBP5L SUPT6H SUPT7L SUSD6 SV2A SVEP1 SVIL SYNE1 SYNPO SYP SYT11 TAF1D TAF2 TAF7L TAF8 TANC1 TANC2 TAOK1 TAS1R2 TASOR2 TAT TATDN3 TBC1D8B TBC1D9 TBX18 TCEAL2 TCF7 TCHH TDRD7 TENM1 TENM3 TEP1 TERF2IP TEX2 TEX55 TEX9 TGFBRAP1 THAP3 THAP9 THBS2 THBS3 THOC2 TIAM1 TIAM2 TIMMDC1 TJP1 TLE2 TLE3 TLE4 TLN2 TLR4 TLR6 TMCO5A TMEM101 TMEM132B TMEM178A TMEM192 TMEM70 TMEM74B TMIE TMPRSS13 TMTC1 TMTC3 TNC TNFAIP2 TNIK TNIP2 TNN TNNT3 TOGARAM1 TOGARAM2 TOP2A TP53 TPR TRAP1 TRERF1 TRIM5 TRMT10A TRMT11 TRPA1 TRPM8 TSHR TSHZ1 TSHZ2 TSKU TSPAN6 TTC16 TTC27 TTC28 TTC7B TTLL7 TTN TUBA3E TUBB4B TUBGCP3 TUT7 TYMP U2AF1 UBA1 UBASH3B UBN1 UBR1 UBXN7 UCK2 UGGT1 UGT1A4 UGT2B4 UGT2B7 UHMK1 UMODL1 UNC5C UNC80 URGCP USH1C USH2A USP24 USP30 USP32 USP34 USP42 USP47 USP7 USPL1 UTP20 UTRN UVRAG UVSSA UXS1 VAV2 VCAN VLDLR VPS13A VPS13B VSTM2A VSX1 VWA3B VWA8 WAS WASHC5 WBP11 WDFY1 WDFY4 WDR11 WDR17 WDR19 WDR20 WDR35 WDR59 WDR7 WDR76 WDR87 WNK3 XDH XRCC1 YARS1 YES1 YLPM1 ZBED11 ZBTB18 ZBTB33 ZC3H13 ZC3HAV1 ZDHHC11 ZDHHC15 ZDHHC4 ZFC3H1 ZFP2 ZFX ZFYVE28 ZFYVE9 ZHX1 ZIC5 ZKSCAN1 ZNF132 ZNF141 ZNF208 ZNF25 ZNF267 ZNF280B ZNF286A ZNF287 ZNF326 ZNF365 ZNF37A ZNF408 ZNF418 ZNF419 ZNF423 ZNF445 ZNF469 ZNF479 ZNF485 ZNF521 ZNF530 ZNF536 ZNF559 ZNF608 ZNF611 ZNF648 ZNF674 ZNF678 ZNF687 ZNF695 ZNF7 ZNF729 ZNF765 ZNF791 ZNF800 ZNF804B ZNF814 ZNF99 ZP3 ZP4 ZPBP ZRANB3 ZSCAN21 ZSWIM2 ZSWIM5 ZSWIM8
Column: 41467_2017_2584_MOESM3_ESM.xlsx-Pospileup-Gene_refGene
Caption: We subjected **1**  Supplementary Data 1

Genes (1270): A2M AAMP AASDH ABAT ABCA1 ABCA13 ABCA4 ABCB1 ABCB11 ABCC1 ABCC11 ABCC8 ABCD1 ABCE1 ABCF1 ABLIM1 ACACB ACD ACO1 ACP2 ACSM2B ACTN2 ACVR1C ADAM17 ADAM19 ADAM29 ADAMTS12 ADAMTS16 ADAMTS17 ADAMTS9 ADCK1 ADCY10 ADCY8 ADGRE2 ADGRE3 ADGRF5 ADGRG4 ADGRL1 ADGRV1 ADIPOR2 ADPRH AFAP1L1 AFF2 AFG2B AGBL3 AGO2 AGXT2 AHNAK AKAP1 AKAP13 AKAP4 AKAP6 AKAP9 AKR1B15 AKT1 ALDH18A1 ALDH8A1 ALKBH1 ALMS1 ALPK1 ALPK2 AMER1 AMN1 ANKEF1 ANKRD11 ANKRD18B ANKRD36 ANKRD40 ANKRD42 ANKRD52 ANKRD6 ANKRD62 ANKS6 ANO3 ANO6 AP2M1 AP3B1 AP3D1 APLP1 APOA1 APOB ARHGAP15 ARHGAP21 ARHGAP26 ARHGEF12 ARHGEF15 ARHGEF19 ARHGEF26 ARHGEF33 ARID1B ARID3A ARL5B ARMH3 ARNT2 ARRDC3 ARV1 ASMTL ASPM ASXL1 ASXL3 ATF7IP ATIC ATM ATMIN ATP10B ATP12A ATP1A1 ATP6V0A4 ATP8B2 ATRX AVIL AXDND1 B4GALNT3 B4GALT7 BAG6 BAZ1B BAZ2B BBS2 BCOR BCORL1 BLTP1 BLTP3A BMP2 BNIP5 BOLA3 BORCS6 BPTF BRINP3 BRPF1 BRWD3 BSDC1 BTBD7 C16orf78 C1orf174 C2orf66 C2orf78 C3orf70 C9 C9orf72 CA8 CABIN1 CACNA1A CACNA1C CACNA1D CACNA1E CALN1 CAMTA1 CAPN1 CAPN12 CAPZA2 CARD18 CARMIL2 CARMIL3 CARS2 CASQ2 CATSPERE CAV3 CBLL2 CBX4 CBY2 CCBE1 CCDC152 CCDC171 CCDC51 CCDC59 CCDC88C CCN6 CCNB3 CCR6 CCT8L2 CD163 CD22 CD3G CD6 CD69 CD9 CDCA7L CDH23 CDH4 CDH6 CDHR1 CDON CDRT15L2 CELSR1 CENPE CEP120 CEP128 CEP162 CEP295 CERK CFH CFHR4 CFTR CHD7 CHN1 CHPF2 CHRD CHRM4 CHSY3 CHTF8 CIBAR2 CIROZ CLASP1 CLCN2 CLCN6 CLDN11 CLDND1 CLEC16A CLINT1 CLIP1 CLK1 CLK4 CMPK1 CMYA5 CNGA3 CNKSR2 CNNM2 CNOT1 CNR2 CNTNAP2 COA3 COBL COL14A1 COL20A1 COL4A3 COL4A5 COL4A6 COL5A2 COL6A3 COL6A6 COL9A3 COMMD10 COPA COPS8 CPED1 CPLANE1 CPNE1 CPNE4 CPNE7 CPS1 CR1 CRACD CRACDL CRAMP1 CRISP1 CRYBG2 CSGALNACT1 CSHL1 CSMD1 CSMD2 CSMD3 CSPP1 CTAG2 CTC1 CTNNA2 CTNNB1 CTSG CUBN CUL2 CUL5 CXCR3 CYFIP2 CYLC1 CYLC2 CYP19A1 CYP26A1 CYP2A13 CYP2C19 CYP2D6 CYP4F22 CYP4F3 CYSLTR1 CYTH1 DALRD3 DBF4 DBR1 DCAF12L1 DCAF12L2 DCAF17 DCAF8L1 DCC DCDC1 DCDC2 DCHS1 DCLRE1B DCTN1 DCTN4 DCX DDO DDX3X DDX42 DDX54 DDX60 DEFB118 DEPDC5 DHFR2 DHRS4L2 DHRS9 DHX38 DHX57 DIDO1 DIP2A DIPK2B DISP1 DISP3 DLG2 DMBT1 DMD DMRT2 DMRTC2 DNAH10 DNAH11 DNAH3 DNAH5 DNAH6 DNAH8 DNAH9 DNM3 DOCK10 DOCK11 DOCK4 DOCK6 DOP1B DPYD DPYS DPYSL4 DRAXIN DRC11 DSG2 DSP DSPP DTHD1 DUOX2 DUSP16 DYNC1H1 DYNC1LI2 E2F5 ECM1 ECT2 EDA2R EDF1 EDNRB EEA1 EEF2 EFTUD2 EGFLAM EGFR EHMT2 EIF2A EIF3D EIF4G1 ELMO1 EML2 EML5 ENAH ENC1 ENOX2 ENTPD6 EPB41L1 EPC1 EPHA7 EPHA8 ERC2 ERCC8 ERMAP ERN1 ESCO2 ESRP2 EVI5 EWSR1 EXOC3L1 EXOC8 EXOSC3 EXT1 EYA1 EYA3 F8 FAABTP FAAH2 FADS6 FAM124A FAM135B FAM186A FAM234B FAM47B FAM91A1 FARS2 FAT2 FAT4 FBLN5 FBLN7 FBN3 FBXL13 FBXL7 FBXO31 FBXW7 FCRL6 FDFT1 FER1L6 FEZ1 FGD6 FGF19 FGF5 FGFR1 FHL5 FIGN FIS1 FKBP9 FLG FLNA FLNC FMO5 FN1 FNDC7 FNIP1 FOCAD FREM2 FREM3 FRYL FTSJ3 FUCA2 FURIN FZD1 G6PC1 GABRB3 GABRG2 GARIN3 GAS2 GBP4 GCC2 GDF3 GIT1 GLA GLOD4 GLP1R GNA13 GNA15 GNAI1 GNAT1 GNMT GP1BA GPR119 GPR141 GPR151 GPR173 GPR3 GPRASP2 GRAMD1B GRAMD1C GRIA4 GRIN2A GRIN3A GRIPAP1 GRM1 GRM3 GTF3A GUCA1A GUCA1B H1-3 H1-6 H2AP H2BW1 HAO1 HAS2 HBD HBG1 HBP1 HBS1L HCFC1 HCN1 HDAC4 HDAC6 HDAC9 HEATR3 HEATR4 HEATR5A HECTD1 HEG1 HEPACAM2 HEPH HERC1 HERC2 HERC3 HIF3A HK3 HKDC1 HMCN1 HNRNPUL1 HOMER2 HOXC9 HPD HPSE2 HRH3 HSD3B1 HSPA1L HSPA6 HSPD1 HTR1E HTR2B HTR3A HUNK HYAL4 ICE1 IFNA13 IGDCC3 IGDCC4 IGF2R IGSF1 IGSF10 IGSF11 IKBKB IL10 IL10RA IL17F IL20RA IL3RA IL9R ILDR2 ILF2 ILK IMPG1 INO80E INPP5F INPP5K INTS2 IP6K2 IPO4 IQGAP3 IREB2 ITGA10 ITGA2 ITGA8 ITGB2 ITPKB ITPR2 ITPR3 IVL JAG1 JMJD1C KATNIP KBTBD12 KCNA10 KCNB2 KCNG1 KCNH2 KCNH7 KCNJ3 KCNK10 KCNS1 KCNS2 KCNS3 KCNT2 KCNU1 KCTD3 KCTD8 KDM4E KERA KHK KIAA1217 KIF26B KIF2C KIF4A KIF5C KLHL1 KLHL14 KLHL24 KLHL6 KLHL9 KMT2B KREMEN1 KRT6C KRTAP13-1 KRTAP13-4 KRTAP19-5 KRTAP4-3 KRTAP4-7 KRTAP4-9 KRTAP5-5 L3MBTL1 LAMA2 LAMB1 LAMB3 LAMB4 LARS1 LDLR LEF1 LGSN LILRB1 LILRB5 LIPM LMBRD2 LMF1 LMO1 LMX1A LONP1 LPA LRBA LRIG2 LRP1B LRP2 LRRC4 LRRC69 LRRC7 LRRC70 LRRC71 LRRC72 LRRCC1 LRRK2 LSS LTBP1 LUC7L LYPLA1 MACF1 MACROH2A1 MADD MAEL MAGEA3 MAGEB1 MAGEC1 MAGEC2 MAN1C1 MAP3K12 MAP3K19 MAP7D2 MAPRE1 MARCHF1 MBL2 MBOAT4 MC4R MCCC1 MCCC2 MED12 MEI1 MEI4 MEIOB MERTK METAP2 METTL18 METTL3 METTL4 MGAM MGAT5 MIOS MLIP MMP1 MMP16 MMP20 MORC3 MPDZ MPP2 MRAS MRI1 MS4A1 MS4A4A MTERF3 MUC16 MUC17 MUC2 MUSK MXRA5 MYBPC3 MYCBP2 MYH1 MYH10 MYH13 MYH15 MYH2 MYH6 MYH7 MYH8 MYLK4 MYO10 MYO15A MYO1A MYO1B MYO3A MYOG MYOM1 MYOM3 MYPN MYSM1 N4BP2 NAALAD2 NAALADL2 NAPEPLD NAV2 NCF4 NCKAP5 NCKAP5L NCLN NCOA1 NCOR1 NDUFB9 NDUFS2 NEB NELFB NELFE NEMP2 NFASC NFAT5 NHLRC1 NHS NID1 NIN NKX2-8 NLRC5 NLRP1 NLRP3 NLRP4 NLRP5 NLRP8 NME8 NOS1 NPM2 NR1I3 NRDE2 NRK NRP2 NRXN1 NTRK2 NUCLEOLIN NUP160 NUP85 NXT2 NYNRIN OBI1 OCSTAMP OLFML2B OPRL1 OR10C1 OR10H2 OR10H3 OR10H4 OR13C3 OR13C8 OR13F1 OR1A1 OR2AK2 OR2B2 OR2L3 OR2M2 OR2T34 OR2W3 OR4C46 OR4D10 OR4D2 OR4D5 OR4F15 OR4F6 OR4K2 OR4Q3 OR51F2 OR5D14 OR5F1 OR5H2 OR5M1 OR5T3 OR6K2 OR7D4 OR7E24 OR7G1 OR8A1 OR8G5 OR8J3 OR8K5 OR9A4 OTOG OTOGL OTUD6A OVCH1 PACRG PAGE5 PAH PAK1IP1 PAK3 PAM PANK2 PAPLN PAQR8 PAX2 PAX8 PCARE PCDH11X PCDH18 PCDH9 PCDHA5 PCDHA6 PCDHB14 PCDHB7 PCGF6 PCNT PCNX2 PDE10A PDE1A PDE3A PDE4D PDGFRL PDILT PDK4 PDPR PDZD4 PFKFB1 PGBD1 PHACTR3 PHC1 PHF19 PHF20 PHKA1 PHTF2 PI4KA PIEZO2 PIK3C2B PIN4 PITX2 PIWIL2 PKD1L1 PKLR PLA2G4E PLAT PLCB4 PLCL1 PLD1 PLEKHA3 PLEKHA5 PLEKHA8 PLEKHG2 PLK1 PLLP PLOD1 PLPPR5 PLS3 PLSCR4 PLXNA4 PNP PNPLA6 PNPT1 POGZ POLD2 POLI POM121L2 PON1 POTEE POU1F1 PPARGC1A PPEF1 PPFIA4 PPFIBP1 PPM1M PPP1R9A PPP4C PPP6C PRG4 PRKCA PRMT2 PRMT8 PRODH2 PROKR2 PROM2 PROSER3 PRR14 PRR32 PRSS37 PRUNE2 PSG9 PSME3 PTCHD4 PTEN PTPN11 PTPN14 PTPN21 PTPN23 PTPN5 PTPRD PTPRF PTPRK PTPRS PTPRZ1 PUS3 PWWP3B PXDNL PYHIN1 QPCTL QSER1 RAB13 RAB6D RABEPK RABGAP1 RAD50 RALGPS2 RANBP10 RARA RARG RASAL2 RBM10 RBM23 RBM26 RBM34 RBMX RBMXL3 RELN RFPL3 RGS3 RHOT1 RIMBP2 RIMS2 RIPK2 RNF128 RNF40 RNLS RPE65 RPEL1 RPIA RPL10L RPL5 RTF1 RTL3 RTL9 RTN1 RUBCNL RYR1 RYR2 RYR3 S100G SAA2 SACK1B SAMD4B SAMSN1 SAP130 SATB2 SAXO6 SBNO1 SCAF8 SCAI SCAND3 SCIN SCML1 SCNN1B SCP2D1 SCRIB SDK2 SEC23A SEC31B SELP SEMA3D SEMA4C SENP6 SERPINA6 SERPINE2 SETBP1 SETD2 SFXN4 SGSM1 SGSM2 SH3KBP1 SHANK1 SHC3 SHROOM2 SIAE SIGLEC1 SIK3 SIN3A SIN3B SIPA1L3 SKP1 SLA SLAIN1 SLC10A2 SLC13A1 SLC15A5 SLC17A8 SLC19A1 SLC1A5 SLC22A10 SLC22A23 SLC22A3 SLC22A7 SLC25A43 SLC26A7 SLC27A3 SLC28A1 SLC28A2 SLC33A2 SLC34A2 SLC38A10 SLC39A12 SLC3A2 SLC44A4 SLC4A8 SLC52A2 SLC5A4 SLC6A11 SLC6A7 SLC8A1 SLC9A8 SLCO1C1 SLCO5A1 SLF1 SLFN12L SLFN14 SLIT1 SLITRK2 SLITRK4 SLITRK5 SMAD4 SMARCA4 SMARCE1 SMC1A SMCHD1 SMG1 SMG6 SMURF2 SNRK SNX11 SNX29 SOAT1 SORL1 SOS1 SP100 SPATA3 SPATA31D1 SPATA46 SPATA7 SPEM2 SPIN4 SPRR3 SPRY1 SPTA1 SPTBN5 SQSTM1 SRCAP SRGAP1 SRGAP3 SSH2 SST SSX3 ST6GALNAC1 STAB2 STAG1 STAG3 STARD8 STARD9 STAT4 STAT5A STIM1 STK17B STK31 STUM STX16 STX18 STX5 STXBP3 STXBP4 STXBP5 STXBP5L SUPT6H SUPT7L SUSD6 SV2A SVEP1 SVIL SYNE1 SYNPO SYP SYT11 TAF1D TAF2 TAF7L TAF8 TANC1 TANC2 TAOK1 TAS1R2 TASOR2 TAT TATDN3 TBC1D8B TBC1D9 TBX18 TCEAL2 TCF7 TCHH TDRD7 TENM1 TENM3 TEP1 TERF2IP TEX2 TEX55 TEX9 TGFBRAP1 THAP3 THAP9 THBS2 THBS3 THOC2 TIAM1 TIAM2 TIMMDC1 TJP1 TLE2 TLE3 TLE4 TLN2 TLR4 TLR6 TMCO5A TMEM101 TMEM132B TMEM178A TMEM192 TMEM70 TMEM74B TMIE TMPRSS13 TMTC1 TMTC3 TNC TNFAIP2 TNIK TNIP2 TNNT3 TOGARAM1 TOGARAM2 TOP2A TP53 TPR TRAP1 TRERF1 TRIM39 TRIM5 TRMT10A TRMT11 TRPA1 TRPM8 TSHR TSHZ1 TSHZ2 TSKU TSPAN6 TTC16 TTC27 TTC28 TTC7B TTLL7 TTN TUBA3E TUBB4B TUBGCP3 TUT7 TYMP U2AF1 UBA1 UBASH3B UBN1 UBR1 UBXN7 UCK2 UGGT1 UGT1A4 UGT2B4 UGT2B7 UHMK1 UMODL1 UNC5C UNC80 URGCP USH1C USH2A USP24 USP30 USP32 USP34 USP42 USP47 USP7 USPL1 UTP20 UTRN UVRAG UVSSA UXS1 VAV2 VCAN VLDLR VPS13A VPS13B VSTM2A VSX1 VWA3B VWA8 WAS WASHC5 WBP11 WDFY1 WDFY4 WDR11 WDR17 WDR19 WDR20 WDR35 WDR59 WDR7 WDR76 WDR87 WNK3 XDH XRCC1 YARS1 YES1 YLPM1 ZBED11 ZBTB18 ZBTB33 ZC3H13 ZC3HAV1 ZDHHC11 ZDHHC15 ZDHHC4 ZFC3H1 ZFP2 ZFX ZFYVE28 ZFYVE9 ZHX1 ZIC5 ZKSCAN1 ZNF132 ZNF141 ZNF208 ZNF25 ZNF267 ZNF287 ZNF326 ZNF365 ZNF37A ZNF408 ZNF418 ZNF419 ZNF423 ZNF445 ZNF469 ZNF479 ZNF485 ZNF521 ZNF530 ZNF536 ZNF559 ZNF608 ZNF611 ZNF648 ZNF674 ZNF678 ZNF687 ZNF695 ZNF7 ZNF729 ZNF765 ZNF791 ZNF800 ZNF804B ZNF814 ZNF99 ZP3 ZP4 ZPBP ZRANB3 ZSCAN21 ZSWIM2 ZSWIM5 ZSWIM8
Column: 41467_2017_2584_MOESM3_ESM.xlsx-Pospileup-Gene_ensGene
Caption: We subjected **1**  Supplementary Data 1

Paper: PMC5768770
